Source: Rummagene, which extracts columns of genes from supplementary tables. Genes are given as human symbols even where the study used another organism, and not in the table's order.

Genes (9): ARID1A, ASH1L, CSMD1, CTNNB1, EYS, FMN2, MDM4, RB1, TP53
Column: 41698_2020_Article_120.nxml--GENE
Caption: 0.036, CTNNB1 (P < 0.0001), FMN2 (P = 0.0003), TP53 (P = 0.0011) and ZFX**4**  The performance of our models at mutation prediction in the external validation setAverage predicted probabilityCTNNB1FMN2TP53ZFX4

Paper: PMC7280520
